Paper: PMC9447987
Source: Rummagene, which extracts columns of genes from supplementary tables. Genes are given as human symbols even where the study used another organism, and not in the table's order.

Column: 41467_2022_32989_MOESM4_ESM.xlsx-Fig5-Fig_5a
Genes (8): C12orf57, C7, C5, C9, C6, C4A, C2, C3
